Source: Rummagene, which extracts columns of genes from supplementary tables. Genes are given as human symbols even where the study used another organism, and not in the table's order.

Genes (6): CCL1 CXCL8 IL1B IL6 LTA TNF
Column: 1471-2334-12-299.nxml--Gene_reference_SNP; 1471-2334-12-299.nxml--Gene
Caption: The DNA samples were genotyped for polymorphisms TNF rs3615**2**  Genetic data of the single nucleotide polymorphisms (SNPs) analyzedSymbolTNF“LTAIL1BIL6IL8CCL1

Paper: PMC3534505
